Paper: PMC8076360
Gene lists read by software from the paper's tables and supplementary files (Rummagene). Names were converted to human gene symbols, whatever the organism studied; row order is not kept.

Column: 13613_2021_833_MOESM1_ESM.xls-Confidence_intervals_csv-gene
Caption: computed as follows: using the lm function, we regressed the data with the function \documentclass[**1**]  Additional file 1: Table S1. Confidence intervals per clock gene and subject, representing the range of circadian amplitudes of gene expression that are consistent with the measurements at the 95% level (i.e., p < 0.05). The amplitude was defined as the fold-change in expression between the peak and trough of the rhythm. Rhythmic genes are marked as rhy, arrhythmic genes as arrhy, respectively
Genes (15): BHLHE40 BMAL1 BMAL2 CIPC CLOCK CRY1 CRY2 CSNK1D CSNK1E DBP NFIL3 NR1D1 NR1D2 PER1 PER2
